Paper: PMC12354679
Source: Rummagene, which extracts columns of genes from supplementary tables. Genes are given as human symbols even where the study used another organism, and not in the table's order.

Column: 41467_2025_62903_MOESM1_ESM.pdf-19-Unnamed_3
Genes (5): C2, C3, C4A, C6, C9

Column: 41467_2025_62903_MOESM1_ESM.pdf-19-Unnamed_4
Genes (5): C2, C3, C5, C7, C9

Column: 41467_2025_62903_MOESM1_ESM.pdf-20-Pb2
Genes (7): C2, C3, C4A, C5, C6, C7, C9
